Gene lists read by software from the paper's tables and supplementary files (Rummagene). Names were converted to human gene symbols, whatever the organism studied; row order is not kept.

Genes (150): SLC15A3, CYBB, ARPC1B, SCIMP, PLEK, SH3BP1, CARD9, LGALS9, IL10RA, CLEC7A, PARVG, TMC8, ARRB2, APOBR, EVI2B, IL2RG, FCER1G, MS4A6A, SIRPB2, LYN, CD2, TIPE2, ARHGAP4, SIGLEC9, OSCAR, SUCLG1, HK3, CD4, CD300LF, MYO1G, TGFB1, SPI1, CD72, EVI2A, RAP2B, KLHL6, FCGR3A, SPN, MYO1F, GPR65, LAIR1, FH, CD53, MSR1, ITGB2, EMILIN2, FCGR2A, NCKAP1L, SOWAHD, GMIP, THEMIS2, ITGAL, WAS, TLR7, TLR1, CD180, RNASE6, PIK3R5, LST1, HCLS1, LCP1, CYTH4, PTPN22, DOK3, CD48, TLR6, LY96, RASAL3, LILRB4, SLCO2B1, CD84, TNFSF13B, IL12RB1, DOK2, NFAM1, LILRB2, NCF4, HCK, EFHD2, ITGAM, RAC2, MS4A7, ARHGAP45, MYD88, MARCHF1, ATP5F1A, TASL, PRDX3, DOCK2, FMNL1, GNA15, TNFSF8, FYB1, MILR1, CD33, ARHGAP30, SLAMF8, CTSS, TLR8, CSF1R, CD300C, SLAMF6, C1QC, C3AR1, SDHC, LIMD2, ARHGAP9, PIK3CG, WDFY4, CD37, ARHGDIB, AOAH, CALHM6, CD86, SLC37A2, BTK, IKZF1, LAPTM5, TYROBP, PTPN6, UNC93B1, IGSF6, FERMT3, CCR5, SASH3, CD28, PTPRC, ADAP2, SELPLG, STAB1, LY86, PSTPIP1, TRPM2, BIN2, ARL11, SIGLEC7, C1QB, GPSM3, UQCRC2, WIPF1, CORO1A, LILRB1, FGD2, VAV1, LCP2, CD300A, HCST, FPR3, ARHGAP25, NCF2
Column: Table1.xlsx-S1-genes

Genes (151): SIGLEC10, FCGR1A, IKZF1, HLA-DQB1, ITGB2, PRF1, THEMIS2, CPXM1, FCGR2A, MS4A7, FCGBP, IGSF6, SLA, GZMK, CD8B, ITGAL, LAIR1, GPR132, HCK, CD4, CTSS, CCL5, STAB1, IL2RG, CD86, PIK3CG, PSTPIP1, PTPRE, ARHGAP9, SP140, CD28, PTPRC, HCLS1, CYTH4, MS4A4A, CORO1A, CD3E, MS4A6A, GPR34, GZMH, SLAMF6, DOCK2, ALOX5, LILRB4, S100A11, GNA15, EMB, MYO1F, CD5, LCP2, GBP5, CTSW, SLA2, LYN, RNASE6, TIGIT, SASH3, SMAP2, CSF2RA, PARVG, AOAH, LCP1, ARHGAP30, CD53, NCF2, CCL4, MYO1G, TYROBP, MNDA, LDHB, CD300A, EVI2A, TBC1D10C, CD2, CST7, ALDH1A3, TAGAP, CD48, CD163, NKG7, UCP2, NCF4, VSIG4, BTK, SIGLEC1, RASSF2, SH3BGRL3, SAMSN1, CCR5, PTPN22, CD247, ARHGAP4, ADAP2, CSF1R, ADCY7, ASS1, FERMT3, CD84, CD14, NCKAP1L, C1QC, SELPLG, LAT2, MSR1, LYZ, CYBB, CD8A, LILRB2, ZAP70, CXCR6, INPP5D, PLEK, VAV1, LPXN, SLCO2B1, PLEKHO2, EVI2B, IL10RA, LAPTM5, ITGAX, HLA-B, FPR3, PLCB2, C5AR1, ARPC1B, CLEC7A, ARHGDIB, IL7R, ITGAM, SLAMF7, CD37, RAC2, GNLY, IKZF3, C1QB, CD3D, C3AR1, GZMA, PIK3R5, TREM2, LCK, GZMB, TLR2, C1QA, SH2D1A, BIN2, PILRA, FCER1G, CD6, FCGR3A, DOK2
Column: Table1.xlsx-S6-GPR_genes; Table1.xlsx-S6-genes

Genes (149): ADAP2, IKZF1, SLAMF7, ITGB2, ZAP70, CYBB, TREM2, PLEKHO2, C1QA, GZMK, CD8A, SH3BGRL3, DOCK2, PSTPIP1, BIN2, MS4A7, BTK, PIK3CG, LCK, PRF1, C3AR1, PLCB2, LAT2, CD4, SIGLEC10, EVI2A, CST7, CCR5, CD6, ASS1, ARHGAP4, SLA2, CD2, ARHGAP9, CTSS, CD37, SELPLG, ARHGDIB, GNA15, FCGR2A, LILRB4, ITGAM, CD3D, CORO1A, RNASE6, SLCO2B1, NCF2, IL2RG, NCF4, MYO1G, VAV1, CSF2RA, SMAP2, FPR3, SLAMF6, HCK, PILRA, CCL5, C5AR1, FCGBP, UCP2, CD14, HCLS1, AOAH, TAGAP, STAB1, GNLY, CD84, ADCY7, CD28, CD48, C1QB, SASH3, SLA, MSR1, FERMT3, TBC1D10C, GPR34, ITGAX, FCGR3A, MS4A6A, SH2D1A, CD5, TLR2, FCER1G, IKZF3, LILRB2, EMB, MYO1F, CD86, ARPC1B, INPP5D, PTPN22, TIGIT, LCP1, TYROBP, C1QC, S100A11, GPR132, ARHGAP30, IGSF6, LPXN, VSIG4, NCKAP1L, IL10RA, EVI2B, ALDH1A3, CSF1R, CD300A, DOK2, CD8B, GZMB, PTPRC, ALOX5, LYZ, SP140, GZMH, CLEC7A, GZMA, PLEK, CYTH4, SAMSN1, NKG7, CD53, CD247, LCP2, RASSF2, CD3E, FCGR1A, LYN, SIGLEC1, CPXM1, LDHB, PTPRE, MNDA, ITGAL, THEMIS2, CD163, PARVG, CXCR6, PIK3R5, GBP5, CCL4, CTSW, LAIR1, RAC2, MS4A4A, LAPTM5, IL7R
Column: Table1.xlsx-S8-features

Genes (7): PRF1, PLEKHO2, GPR132, TBC1D10C, CPXM1, CTSW, CD48
Column: Table1.xlsx-S9-gene

Genes (1028): CCDC74A, PDGFA, GCHFR, PLS3, SLC38A1, CSRP2, TLCD4, RERG, KRT10, CIMAP3, DIPK2A, EGLN3, BTG2, PRKG1, ADRB2, NLGN1, IL36R, SMOX, PLIN4, PHYHD1, CMTM3, EVA1C, TESK2, FHL2, MMRN1, FAM171A1, MICAL3, LRRC15, SERINC2, CDK18, CSDC2, ATP1B1, WFDC2, B4GALNT1, PEX11A, SORL1, THSD4, PGPEP1, LIF, PCOLCE, FEM1B, ARG2, MAMLD1, TPRN, MANSC1, ASB16, PARM1, PCYT1B, FNDC4, NMNAT3, CDH3, C14orf132, TMEM179, TRAF5, EFNB1, HSPB7, GEM, TRIM9, ITPR1, CCND1, ALCAM, LSMEM1, MAGI1, CCDC146, NFASC, SMOC1, CAMK1, SIRPA, CYB561, C4B, MAP3K7CL, CIART, SLC22A3, HSPA4L, IL17B, PPP1R26, TMEM38A, GIPC3, THRB, DAAM1, PBX1, GSN, CHI3L2, SEMA7A, SUSD5, SPECC1, NOP16, TP53I3, PHYHIP, PLCB4, ZCCHC18, RFX2, IRAG1, ME3, ALDOA, HMCN2, CASZ1, PARVA, MPV17L, POU2AF3, CCDC8, SARM1, BMP7, SCG5, RAMP1, LBR, C1orf226, ABCA2, HOXD13, C8orf88, WBP1L, VCL, TBC1D1, USP2, LPL, GKAP1, KCNS3, SRC, RASGRP2, PLAAT5, POPDC1, NEFH, CAMK2A, COL8A1, ETV6, ITGA3, SVIL, VIPR2, MT-ND6, STK38L, WNT5B, S1PR2, AMY2B, HS3ST2, SLC13A3, PLCD4, LRRC8D, MGP, SLC38A4, MTARC2, DTX4, ELOVL7, RBM38, MARK1, DCAF12L2, KCNJ8, PSMG3, BDH1, CORO6, FKBP5, RNASE4, TRIM45, REPS2, ZNF593OS, PHF7, SLC25A23, PATJ, JPH2, TPM1, PAK3, CSRP1, EEPD1, ADAM22, SOD3, NT5M, TIPE3, DHRS13, TSPAN15, SOCS2, KLHL35, RUSC2, SDF2L1, PLCD1, KIF5C, RIMS3, MTARC1, SMOC2, KLHL25, LONRF2, MUC1, PROB1, TOB1, TMEM47, MPP2, PXDC1, RHBDD2, ACTN1, JPT1, ECRG4, ANG, FNDC10, NEXN, DSTN, HDHD3, MCAM, ETS2, DNAJA4, CD9, FCGBP, ARHGEF26, CALD1, SEPTIN3, PLXNA4, DIRAS1, ARL4D, TRIM6, MYO1C, ZBTB47, ELOVL3, MYOC, NUCB2, PCSK1, AOPEP, STAC2, ANGPTL1, BCHE, PITPNC1, DGKI, TENT5C, FOLH1, EBPL, FNBP1, NICOL1, ATP2B4, PROSER2, RSPO3, C3orf18, CMTM7, BAMBI, GPR161, PLBD1, PLA2G4C, CAND2, GNB5, TOM1L1, GFOD1, ACTN2, PRKD1, KCND1, LYNX1, SYNPO2, SYNM, HEY2, NKD1, ANPEP, ALDH4A1, INAFM2, DDAH2, PIK3R3, PPL, CCDC85C, ITGA8, FAM24B, MEIS2, HSPB8, KAZN, RHOB, KHK, COL4A2, C1orf21, LARGE1, TPM3, PHKG1, JADE1, FRY, PPP1R14C, EBF3, ADHFE1, NANS, TUBA4A, CPXM1, GADD45G, NME1-NME2, FYCO1, CDC42EP4, IFFO2, FNDC5, PHEX, BAIAP2, RAB17, CASQ2, CCND2, MRPS6, RASA4, PHOSPHO2, FAT3, ANO1, ITPK1, CRELD1, CCDC167, RNF112, TJP2, LDB3, RGS22, FKBP1B, PLA2G15, UBTD1, ARHGAP1, ASB2, PJVK, MYRIP, HS6ST2, HS6ST1, CCDC85B, MYOM1, CCDC107, PPM1L, SBSPON, SEMA4B, TCTA, ITGA1, PODNL1, TTC39B, UCHL1, ZNF219, ANKDD1A, POPDC2, ID3, DCLK2, KCTD14, CALM1, CNST, ADGRL3, RAB33A, PGD, METRNL, CFL2, STAT6, GNAZ, SNN, CELSR2, PROS1, GRB14, A2M, SLC25A22, TANC1, SSH3, GNAO1, RAB15, KLHL42, PTPRF, PC, NPNT, LDOC1, CLU, C1orf53, PRRG4, DLG3, CSPG4, ANXA2, PDZK1IP1, DUSP4, LRATD1, FBLIM1, TTLL7, MMP17, EMP2, BEX5, VIM, CX3CL1, LRRC8B, ATF3, SESN2, MISP3, PPP1R3B, NT5DC3, DACT3, TCEAL4, WFDC1, CACNB2, SNTA1, FEZ1, CYRIA, TOX2, TES, MEF2C, KIFC2, ACTC1, AOC3, ACOT2, CLDN7, CDC42EP3, FRK, TPD52L1, STX3, DDR1, INPP5A, PLN, CNIH3, ZNF248, FAM124A, PDLIM7, MLLT6, HS3ST3B1, ENPP4, FBXO32, FILIP1, FLNB, PPP1R12B, COL4A5, MYEF2, FAM13C, YAP1, NACC2, C1QL1, ACOT4, TMEM200B, KLHL38, ZBTB18, PRUNE2, ARHGEF17, MRAS, ARHGAP10, KANK1, ACTA2, MEIS1, MFAP4, LAMA5, TMEM225B, RASL11A, PPP1R12A, PDPN, ELFN1, ZBTB16, DIPK1A, TMEM35A, CD151, GREM2, ULK2, TAGLN, HOPX, HAAO, ITIH5, LFNG, ENTREP1, NICN1, COBLL1, MFSD6, ARHGEF37, IDH2, MYL9, RRAGD, FHOD3, HSPB3, DCUN1D4, ST3GAL1, OXCT1, ACACB, SLC51B, SUN2, CCDC88C, GAS6, HTR2A, BHMT2, TPRG1, L3MBTL4, SLC29A1, FGF7, PCED1A, ATP8B4, SDC3, S100A10, PKP3, PKIG, ADAMTS1, NCS1, MPP7, CACNA1C, PPM1K, EPS8L1, SIRAL2, CHRDL2, SH3BGR, MXRA7, SH3KBP1, CBLN3, CDO1, TSPAN2, SYBU, GREM1, EPM2A, MYLK, ALDH3A2, FILIP1L, PPFIA4, CCDC110, GGCT, KALRN, RNF180, PRKAA2, RIN1, IL33, TBC1D8, PELI3, METTL1, SLC33A2, PALLD, DNAAF11, KCNA5, AKT3, TWIST2, CD248, TMEM200A, TSPAN4, FBXL22, LONRF1, HR, NCKIPSD, DES, CHRDL1, NUDT7, CRYAB, SLC46A1, KLHL4, SOX13, RPP40, TSPAN13, DMGDH, CTDSPL, ACOT11, PI15, PYGM, EPHB1, PRR7, BYSL, GLIPR2, NME1, KIAA1755, ANKEF1, COQ8A, ADCY2, RPS2, FLYWCH1, STBD1, PLXNB1, ACTG2, RASSF3, FIGN, KANK2, SYNPO, TSPOAP1, ANKRD29, MASP1, LRIG1, TNS1, DOCK5, GLDN, RBM24, FHL1, AKAP6, ABCD1, HSPB1, PKD1, NUP210, SLC25A4, ARHGEF10L, SPEG, ACP6, FZD2, AGMAT, CEND1, FAXC, CYP4V2, DMPK, ZNF671, SLC5A6, PTPN3, GPD1L, KCND3, TNNT3, KLHL13, VTN, SPOCD1, TMSB10, ALDH1B1, NAV2, PTBP2, FST, GALNT17, EHBP1L1, SH3BGRL, CDS1, CKMT2, IL22RA1, SCARA3, PDZRN3, ECE2, MAP3K6, STEAP1, PLPP1, RPS6KL1, GNA14, NTF3, FAM43B, HERC5, RGN, RHBDL3, CES1, STX1A, CASKIN2, SORBS1, CBX7, CTF1, ADAM19, CA3, HSPB2, ST6GALNAC5, MOK, GMPR, SELENBP1, CDC42EP5, KLF15, PSORS1C1, ENO2, SHISA4, CDC37L1, S1PR3, KHDRBS3, PPARGC1A, MAPK10, PRSS23, SNX8, AGL, MT-CO1, STPG1, SPINT1, KCNMA1, NDRG2, TSPYL2, ADH5, WNT11, MITF, P3H2, C11orf96, FLNA, AZIN2, MYH7B, DMTN, FAM89A, NFKBIZ, PTGES, DDIT4L, ATL1, TNFSF9, NMB, PPP1R3C, HACD1, SH3BGRL3, CCDC9B, NKD2, EVA1B, STOX1, ZNF589, POMGNT2, COL8A2, BAG2, MYZAP, MID2, RTN1, BTG1, POR, TP53INP2, MORN4, CKB, WDR1, VASN, SMTN, NOTCH3, MTSS2, FMN1, PDE1A, DDO, ITGA7, AIG1, ABCC9, SULF1, CLIP4, SYNC, CYSTM1, PGM5, ASRGL1, PHKA1, EBF4, TMEM25, STON1, PFKP, DMD, SETMAR, PDK3, TLE2, SNED1, MFGE8, CDH13, JAM3, TEAD3, PLEKHG3, NXPE3, MT-ND5, MIDN, CYGB, CNN1, MXI1, NKX3-2, S100A11, MAFF, PRIMA1, TSHZ2, ECHDC2, PRKAG2, NTRK1, SGCB, SDC4, HADH, ARNT2, INKA2, FAXDC2, CFAP91, SNAP25, SIX2, DGLUCY, TP73, KCNC4, DPYSL3, ZFP28, PDE6B, RBPMS, PCSK6, TUBB2A, TRIM7, MXRA8, LPIN3, MAMDC2, AKAP1, RRP12, MAP3K20, TMEM80, CPE, LRP10, KLHL23, PDE4D, SP5, OAF, ACAT1, PDE4B, NXPH3, ESYT2, TRAPPC2, AJM1, ARHGAP44, MAN1C1, GFPT2, EMILIN1, DNAJB5, HEPH, MGARP, SLC38A5, RASD2, HS3ST3A1, MATCAP2, SCD, GADD45A, TPGS1, KCNE4, EDN1, BHLHE22, CAMK2N1, IER5L, RAB9B, HDAC9, TPPP, HAND2, MYORG, EZH1, SNCG, RTKN, TCEAL2, HSPA2, CAB39L, TCEAL1, EPHB6, VAX2, FLOT2, PDE3A, AK4, DUSP23, PODXL2, DBNDD2, GPR157, STAC, FJX1, SHROOM3, LDLRAD2, REX1BD, TGFB1I1, TMEM132A, NRXN3, TAX1BP3, IGF2BP2, DTNA, MICAL1, GJB2, AMIGO2, MGST3, LEFTY2, RFX5, YPEL1, MARCKS, ADCY5, TENT5B, CLMN, DNAJC12, THY1, IGSF9B, FGF13, MDFI, KCNK6, CACNA1H, VAMP1, FABP5, ATP8B1, SLC47A1, MYH11, DYNC1I1, RAPGEF5, FHL3, ACTG1, CRABP2, BMERB1, HIC1, GNG4, EOGT, TNFRSF10D, RBPMS2, COL7A1, UBE2QL1, LPP, OSBPL10, PIR, AKR1B1, CAP2, KLF8, EPB41, SGIP1, GNG8, REEP2, ADAMTSL1, PPFIA2, LMOD1, CCR10, CYFIP2, NR4A3, PCDH7, RNF150, LIMK2, ISOC1, TACC2, EN1, CDIN1, H2AC25, RAB29, PYGB, ZDHHC1, GLYCTK, TCEAL3, LYPLAL1, ACOX2, MAP1A, FRMPD3, REEP6, HOMER3, GABBR1, ASAP3, TRIM46, ENDOD1, KCNB1, CNR1, CPXM2, GARS1, SMIM10, HSD17B6, SPARCL1, HOGA1, AGTRAP, IGFBP5, FAM117A, CCL28, MYADM, ARK2C, HDAC5, DDAH1, CCDC6, MAOA, TPM2, SLC24A3, ALS2CL, VXN, RRAD, HK2, CPEB4, SYT11, SLFN13, JDP2, DZIP1L, TC2N, SOBP, PDLIM3, CLSTN2, AR, FOXF1, SLC8A1, ZBTB7B, MSRB3, LAMB2, CCDC69, SGCA, IL17RC, VSIG10, FZD6, SLC20A2, NHERF2, RRAS2, TBXA2R, GRIA3, COL13A1, RDH5, KCNMB4, RAB27A, PDE1C, KCNMB1, FRZB, LRRC4, PCOLCE2, DIXDC1, FAM184A, RASL12, PPP1R3E, SNURF, PBXIP1, RGS2, GRIN2D, CLEC11A, MEOX2, SOCS1, RND2, KIFC3, ESYT1, PAWR, COL4A1, SERPINF1, MATN2, VIPR1, FKBP11, MAOB, ADGRE5, NIBAN1, RFX8, PRELP, LDAF1, PTGER3, DENND2B, NHS, HSPB6, MTCL1, VLDLR, PDE5A, TPD52, WFDC3, DTX1, ALPK3, COXFA4L2, DIP2C, REEP1, DUSP8, MUC20, PLXNB3, RTN4RL1, ROM1, NEURL1B, KLHDC8B, HRCT1, GSTT2B, MT-ND1, PRPS2, SLC25A10, RAB3D, LAMA3, APCDD1L, GAL, PDLIM5, SLMAP, RANBP3L, CBX6, STK26, NECAB1, CPEB1, LDLR, PNMA2, IL24, DYNLT3, ALPL, PELI2, SMKR1, ZYX, SORT1, TMEM108, LGI2, PPP1R14B, MPP3, SUSD4, LIMS2, C4A, EPHX2, HDAC11, KCNH2, JAG1, PPP1R14A, ACOT1, TUBG2, ENTPD1, C3orf70, SIX1, TMEM14A, GNAL, PDE1B, SCHIP1, ETV5, TMOD1, MRGPRF
Column: Table1.xlsx-S10-genes

Genes (309): ENC1, DSEL, PGM3, CERCAM, VASH2, SNAI1, ZFTA, LRRC17, HSPH1, SLIT2, DCN, EHD3, RHOBTB3, RGS16, TWIST1, HHIPL1, CREB3L1, TNFRSF19, TMEM45A, MFAP3L, MDFIC, TCEAL9, EPHB3, SPON2, MMP2, MMP14, ADAM12, LRP1, CDH11, WNT5A, NOXA1, COLGALT2, TNFAIP6, COL6A3, DPT, AGRN, GALNS, FKBP10, ELOVL6, SEMA3D, CTNNBIP1, SCRN1, ADD3, LRRN3, GPX7, RND3, CHD7, SMAGP, TSPAN6, N4BP2L1, ADAMTS16, RFTN2, DKK2, DOK5, P4HA3, CHN1, PAPSS2, HAS2, CDK6, RFLNB, FXYD1, GALC, COL3A1, WWC2, RUNX1, RRBP1, MFAP2, SFRP2, TSPAN11, IVNS1ABP, BMP1, ZFHX4, ADRA2A, ANOS1, ADAMTS12, CHSY1, ULBP3, ZDHHC9, SATB1, TBX15, OLFML3, CTH, MXRA5, SAMD5, COL5A3, AEN, UGDH, FNDC1, RAB11FIP5, P3H1, B4GALT6, COL1A2, PLK2, CHPF, SPRY2, TBC1D16, CCDC24, EPHA2, PRICKLE1, TPBG, TIMP2, CHCHD10, NRBF2, DKK3, ALDH1L2, SNAI2, HMCN1, ETV1, C1QTNF3, ADAMTS14, C1QTNF6, COLEC12, TMED3, MMP11, ULBP1, PTHLH, COL27A1, TANC2, ATP6V0E2, EMP1, PPFIBP1, SLC22A23, RGS4, GJA1, TRAM2, SAMD8, BICC1, OMD, BZW1, ATP2B1, KIAA1217, JHY, TDO2, PARD6A, OLFML2B, GALNT5, SAMD10, FMO1, COX7A1, TNS3, GPX8, IGDCC4, TMEM119, FAP, BCAT1, TUBB3, VCAN, SORCS2, CD276, CYS1, ARHGEF19, PINLYP, TRERF1, PLOD1, SH3BP4, PIEZO2, LRRC59, SMAD6, ARHGAP24, P3H4, SLC7A8, PNPLA2, FAM110B, KDELR3, FAM3C, SELENOM, MAP4K4, PLXDC2, LGI4, CKAP4, P4HA2, TPST1, P3H3, LNX1, HSPA5, FZD8, FSCN1, CCN2, ALDH18A1, UACA, P4HA1, TGFBI, ACVR1B, CBFB, TSPAN5, GALNT10, FKBP7, CFH, SPRY4, LIMA1, LIMK1, COMP, MYO1B, ADAMTS2, FBXO10, TSKU, UNC5B, PMEPA1, NKX6-1, TBC1D8B, B3GNT9, LPAR1, COL12A1, LEF1, MAGED1, PNPLA7, RUNX2, DNM1, ULBP2, TLCD3A, SLC7A6, MRC2, HTRA1, EIF2AK3, CLCN4, DSE, COL5A1, PAM, FIBIN, HSD17B14, ANGPTL2, RASSF7, EPHB2, PLXNA1, CCN4, SLC35C1, SLC36A1, RASA3, SRPX2, H6PD, AMPD2, COL11A1, TNN, TGIF1, NAV3, ZNF469, PXDN, NEK6, FKBP9, CDK2AP2, PLXDC1, TIAM1, TCF4, IL1R1, EGFL6, PLAGL1, EPHA3, RCN3, PDGFRA, TENM3, GXYLT2, ACLY, RGL3, EIF4EBP3, ZNF697, RNF208, CLMP, HPN, MARVELD1, ADAMTS7, COL24A1, MEST, COL1A1, POSTN, PDGFRL, COL16A1, SERPINH1, CMTM8, CTHRC1, MDGA1, PNO1, CEMIP2, WIPI1, DSG2, FKBP14, LAMA2, ANTXR1, PITX2, GLT8D2, APP, BACH2, LTBP2, GOLM1, LUM, LAMB1, COL6A1, FRAS1, PTGFR, FLRT2, F2RL1, PYCR1, ABTB1, LOX, SPARC, LOXL2, COL6A2, ARHGAP28, PDIA4, SEMA3A, COL5A2, SLC2A10, SPON1, DIO2, PHLDA1, MYC, TTYH3, ACBD4, ITGB5, LYRM9
Column: Table1.xlsx-S10-genes_1

Paper: PMC12318986
